Source: Rummagene, which extracts columns of genes from supplementary tables. Genes are given as human symbols even where the study used another organism, and not in the table's order.

Genes (35): AFF3, AR, ARX, ATXN1, ATXN10, ATXN2, ATXN7, BEAN1, CACNA1A, CNBP, COMP, DAB1, DIP2B, DMPK, FMR1, FOXL2, FRA10AC1, HOXA13, HOXD13, HTT, JPH3, KCNN3, NOP56, NOTCH2NLC, PHOX2B, PPP2R2B, RFC1, SAMD12, SOX3, TAF1, TBP, TCF4, XYLT1, ZIC2, ZNF713
Column: BST-49-775.nxml--Gene
Caption: we compiled a list of 53 expansion disorders that mainly present with neurodegenerative conditions (**Table 1**)  Microsatellite repeat expansion disordersATN1/DRPLAKCNN3AIB/SRC-3HTTARATXN1ATXN2ATXN3/MJDCACNA1AATXN7TBPC9ORF72XYLT1FOXL2RFC1RUNX2/CBFA1PHOX2BSAMD12FMR1AFF2/FMR2TMEN185AAFF3ZNF713FRA10AC1C11ORF80DIP2BLOC109617027FXN/X25TCF4HOXA13ZIC2JPH3FRA11B/CBL2CYSTBDMPKZNF9NOTCH2NLCPABPN1/PABP2COMPATXN8OS & ATXN8ATXN10PPP2R2BBEAN1NOP56DAB1HOXD13TAF1ARXSOX3

Paper: PMC8106499
